Paper: PMC10649301
Gene lists read by software from the paper's tables and supplementary files (Rummagene). Names were converted to human gene symbols, whatever the organism studied; row order is not kept.

Column: cancers-15-05235.nxml--Variable
Caption: CD27, IL2RA, TMEM173, TNFRSF4, TNFSF4, CD40, and TAP2 were independent risk factors for OS (**Table 1**)  Risk factors of SOX4-associated genesImmune-related genesCD244CD274TGFB1CD27IL2RATMEM173TNFRSF4TNFSF4CD40TAP2DNA damage-related genesRFC3RAD54BMUTYHMGMTHAP1UVSSAEMT-related genesACTA2PHLDA2SGCBNKX3-2M6A methylation-related genesZC3H13YTHDF2Hypoxia-related genesCUL2EPOUBBEnergy-metabolism-related genesGGT3PLDHANQO2Ferroptosis-related genesSAT1SLC7A11CISD1
Genes (30): ACTA2, CD244, CD27, CD274, CD40, CISD1, CUL2, EPO, HAP1, IL2RA, LDHA, MGMT, MUTYH, NKX3-2, NQO2, PHLDA2, RAD54B, RFC3, SAT1, SGCB, SLC7A11, STING1, TAP2, TGFB1, TNFRSF4, TNFSF4, UBB, UVSSA, YTHDF2, ZC3H13
